Paper: PMC7442652 (part 14 of 14)
Gene lists read by software from the paper's tables and supplementary files (Rummagene). Names were converted to human gene symbols, whatever the organism studied; row order is not kept.

Column: 41467_2020_17876_MOESM7_ESM.xlsx-Data_4-Unnamed_13
Caption: network is built by extracting PPIs from PPI network between cell-type-specific genes (Supplementary Data **4 and Supplementary Note 4**)  Supplementary Data 4
Genes (1544): CRIM1, DLGAP1, NDUFS1, POLR2K, PDE10A, CUX2, EPB41L3, ANGPTL1, TIMM13, RPL8, LYNX1, ATP6V1A, ARF1, PCCA, SGSM1, MPPED2, RCAN2, PEG10, MYT1L, CCDC85A, CYRIA, CAMLG, MBOAT7, ATCAY, PPP4R4, CRBN, ANXA6, SLC39A10, R3HDM1, GAP43, UQCRC1, AGBL4, RTN1, ANKFN1, NRP1, STMN3, TMEM9, GSG1L, SLC2A13, HS6ST3, MED31, MX1, LRTM1, UTRN, SYNE1, NCDN, GPR155, ENO1, UBR3, ITGB1BP1, GPC1, SMARCA2, PRKAR1B, DNAH6, CTIF, ESRRG, DNAJB6, PPM1L, CDH4, CACNG2, MDH2, UQCRC2, ACTR10, CCPG1, PPIA, ELAVL2, LRRC49, RSRC2, MOAP1, EVL, NEDD4L, MGST3, ARPC1A, SLC35F4, NAPA, SDHB, FBXL20, SLITRK5, GARNL3, MAPRE3, TMEM67, FNBP1L, SGCZ, EPB41L4B, NDUFS3, TRANK1, SCG2, TAF7, CLIP3, FTO, SPRYD3, ITM2C, KLHL7, CCDC186, TMEM232, COX5A, NRSN2, HCFC1R1, GPHN, ME1, MAP2K5, TRDMT1, NALF1, YTHDC2, PLCL2, NOVA1, FILIP1L, SETBP1, KDM5B, ATP6V1H, FLYWCH2, FOXP2, CLVS2, ANKRD36, HSPA8, MRPS9, TOM1L1, NEFH, ADD2, CNST, DPY19L2, SUSD4, LHFPL3, FAT3, CNNM1, FYRD1, PTPRO, YWHAH, ZFPM2, KIF9, LPCAT4, ZC3H15, KCNH7, MED12L, FKBP4, CCT2, KLHDC10, MAGI3, MAP3K13, GABRG3, HECW1, ABI2, MRPS25, DPP6, VAV3, AP2A2, DYNC2LI1, SCN1A, NCEH1, TMEM196, COPS8, TLL1, CBLB, SORCS1, TMED8, SGCD, SLC38A6, RUNDC3A, EBF3, IDH3A, BAIAP3, SRI, ATP2B2, CERS6, ARPP21, TENM3, CFAP36, RNLS, ATRNL1, CPEB3, PIP5K1B, RAB3B, ICA1L, SYT5, TTC39C, DMTN, DYNLL1, PDE3B, PPP1R2, ZNG1E, STXBP5L, MAP2K1, CNTN1, FBXO44, GRIN3A, GNG2, CDC42, SIDT1, EPHA7, LARP1B, PCP4, UNC79, CCNI, FAM110B, ALS2, ITFG1, H2AZ1, SCRN2, PNOC, PALS2, PPM1E, PCYOX1, ENTREP2, OXR1, FBXL15, CALM3, RBMS1, KIAA1958, BDNF, CEP15, GLRB, CKMT1A, AASDHPPT, NRG2, HINT1, CALM1, MDH1, DSE, OLA1, HK1, PIK3CA, SYN3, SEZ6, KGD4, BCL11A, CNRIP1, SEPTIN11, GPX3, TAX1BP1, PDZD7, C9orf72, ACOT7, RAD23A, ATP6V1E1, KCNC2, AMPH, SCN2B, TRAPPC6B, NEFM, ARHGAP44, DENND5B, MACROD2, KIF21A, KCNH1, TMSB10, MTUS2, CNTNAP3B, ATP2B1, BMPR2, NDUFA5, RIT2, RSPH3, HSPA4L, SPCS1, GABRB2, CRLF1, UCHL1, SLIT2, GRIA2, CLSTN1, SHANK2, ARHGAP20, EIF2B3, UBE3A, REEP5, PDE4A, GRID2, STXBP5, PCDH15, MNAT1, FLRT2, CHCHD3, THOC7, GRM8, EID1, ZNF540, FXYD7, TENM4, SLC8A1, SCMH1, ADAM23, SCRN1, ADARB2, HDDC2, TSPAN3, DNAJB9, MAST1, GOT1, DYNLT5, STRBP, DYNLL2, SNCG, CLEC2L, INPP4A, NT5C3A, WBP2, RNF175, YWHAE, ARL6, PKIG, TRPM2, MCTP1, MRPL15, CCDC24, ZNF804B, RASAL2, PTPRM, RPL15, SCN9A, FKBP3, MYO9A, SCAPER, HACD1, CRACD, MOK, COX7C, VDAC3, PURA, HOOK2, ALDOA, CDH8, CKAP2, ARHGEF11, CLVS1, PNMA2, FGF12, TUBA1B, ATP6V1B2, DGKB, TRERF1, CDH6, PACSIN1, NPTN, COPS6, CCSER1, UNC5D, MYO16, APBA1, FBXO2, P2RY14, EFR3A, GALNTL6, TUBB4B, WNK2, CNTNAP5, KCND3, CHGB, PBX1, PLD3, GOLGA8B, KIAA0319, COX6B1, TMEM38A, RGS7, ERBB4, ZC3H8, NRG1, SNU13, GDAP1, ANAPC10, ZMAT4, LAPTM4A, TSPAN13, CFAP69, NOP56, LIN7A, RTF1, AKR1B1, RAPGEFL1, VPS53, ESYT2, YWHAG, GRIA4, SNAP91, MYH10, ZSWIM5, SULT4A1, INTS8, NCOA1, CD163L1, NUDT3, PSMB5, SRGAP3, RHBDD2, PKM, SNRPD2, RAB3C, SARAF, TMEM14A, HIVEP2, RAB3A, ROBO2, TMA7, NOL4, PLPPR4, OGDHL, FRMD3, GPM6A, EPB41, PTPRR, FBXO16, SPTBN4, CHCHD2, CDH2, CACNA1D, KAZN, SLC35F1, CNTN3, CELF5, CHL1, BRINP3, ATXN10, DNM1, NME5, PHF14, RPL14, ZNF385D, DIRAS3, B3GAT3, COX7A2, NSF, ASTN1, NDUFV2, RUSC1, CDH9, ARLN, SRRM3, CACNA1G, LRFN2, NDUFV1, KCNJ6, TRAF3, ST6GALNAC5, DSTN, CLSTN2, TMEM163, ZDBF2, CASKIN1, FSD1, INA, CCT5, UNC13C, EIF4A2, TUBB2A, DDAH1, TPST1, PLCH1, GRINA, VSNL1, SUCLA2, SERINC1, KIAA1549L, TIMP3, GRK4, GLOD4, SMAP1, KSR2, NAA20, SCPEP1, SNX10, RNF180, RABGAP1L, PTGR1, ZC2HC1A, CDHR3, NXPH1, CELF2, SLC38A1, ANAPC13, LHFPL4, CSTF3, LIN7B, TMOD2, GAS6, PCLO, NDST4, CACNA1A, TUSC3, TTC3, KCNB2, TTC5, TMTC1, PCDH7, ENTPD3, CFAP96, B4GALT6, EPHA6, CHPT1, VWC2, STMN2, SYNPO2, CCDC184, PGAP1, ENPP5, CDIP1, MAST4, ACO2, BASP1, GRIN2B, HECTD4, PITHD1, LUZP1, PACS1, DLGAP2, PEF1, ACHE, LMO3, B4GAT1, KPNA2, DDX50, NEIL1, CHD6, CENPT, GPRIN3, PLCXD3, MED29, NDUFA12, MAP1LC3A, CPLX2, ATP1B3, NMNAT2, ADAMTS19, GSTA4, CANX, SPIDR, GNG4, CACNB2, MAP1LC3B, PODXL2, MORF4L1, NRSN1, AARS1, ANO5, CNGB1, REV3L, PRKAR1A, RALGPS2, TNRC6B, LY6H, SERPINI1, LYRM1, TASP1, COG6, SLF1, PPP2R1A, IGSF10, PEX3, ARL15, SNX3, PCMTD1, GRIK1, ZNF248, UQCRH, GMDS, CACNA2D3, PSMA7, COL25A1, MAP3K9, DENND1B, TUBB, DAPK1, RB1CC1, UBE2N, LGI1, PID1, NDUFB4, NRCAM, ST8SIA1, ANKS3, G3BP2, ZNF611, HSPBP1, CDH7, APLP2, RAN, TAGLN3, RAB37, CHRM3, NDRG4, PRKCB, HSPA5, PCSK2, CC2D1A, GABARAPL1, RIMS1, NDUFAF4, FAM13A, SLC32A1, ATP6V1C1, PLEKHA6, TTC19, PLEKHA5, SRSF7, PSMA4, LPIN1, LAMTOR1, SLC27A6, ANKRD6, RIMS2, OCIAD1, CHGA, PPT1, TXNRD1, DLK1, COPG2, UGP2, SCG3, SLC25A22, MED10, NAALAD2, SV2A, BSG, RGS17, NPM2, CAMK2D, ATP1A1, PSD, PKIA, CDS1, AHI1, ST8SIA3, NDUFA8, ARL6IP5, CCDC3, SLC17A6, SRP9, MRPS26, SHISA9, LRP1B, ANO10, LRRC3B, ATP6V0E2, ORC5, NDFIP1, IP6K2, ATL1, MAP9, CTSA, ADARB1, ATP1A3, FKBP8, UQCC1, KLF12, GLO1, ARHGAP32, HERC1, GOLGA8A, HDAC9, SYNGR3, PTPRN2, SYNPR, RAB28, GNB5, PUM3, GGA2, SGTB, RAP1GAP, HPCAL1, HMGCS1, AP3M2, ZNF91, PCP4L1, EBF1, ARPC5L, CDH12, CADM2, GLS, DHDDS, NKIRAS1, ASPH, PRICKLE2, ST8SIA5, ZFYVE27, CMAS, ATP13A2, TMX4, TDG, NSFL1C, ANK2, NCALD, KLHL29, GLS2, ACAT2, PPIP5K2, MAP6, CISD2, SLC22A17, EML6, ASTN2, FAM184A, BLCAP, DGKH, KCNMA1, PRR16, ADCY2, STAU2, TOMM20, MAGEF1, MARK1, EPHB1, UQCRFS1, KCTD16, SULT1A1, ACTN1, SSB, TMEM230, PTCH2, GAD2, ROBO1, SAT2, NELFA, RTN3, GABBR1, TUBG2, KIF5A, DDA1, GPC6, LONRF2, DYNC1H1, NRIP3, PTPN20, SH3GL2, NDUFAB1, MAPT, CYCS, OLFM1, ZNF821, NEGR1, B3GAT2, DRC8, TOX2, KPNB1, MRPS16, AKAP9, CPLX1, NAA38, ME3, PACRG, ISG15, NRN1, FGF14, KLHDC3, DZIP3, LNX1, VWA5A, TSPYL1, PINK1, GABRA1, TPI1, UBLCP1, ANKRD29, JAKMIP1, PRDX3, HCN1, PCMT1, LSAMP, ATP2A2, NELL2, CDH18, DGKI, NPAS1, RPL35A, ITM2B, NEK10, DMXL2, SLC8A3, SRRM4, GRIN2A, TARBP1, ADGRL2, GLRA3, GPR162, GABRB3, SH3BGRL3, HSP90AB1, ELMOD1, GABRA2, RBMS3, TENM2, PAX5, ZFYVE28, GAPDH, SYT7, OSBPL8, FLOT1, COL21A1, MARCHF4, ZNF106, CTNND2, LRRN3, CAMK2B, PDS5B, CTNNA2, ITSN1, CACNA1E, SLC24A3, AP1S1, PRNP, ERC2, VAT1L, KIF3A, DOK5, MYCBP2, ADGRL3, UNC13A, DLD, CCT6A, RORA, GPX4, COPS4, PHTF1, KCNAB2, BCO2, STXBP1, FRRS1L, IRAK1BP1, EIF4G3, VDAC1, CHSY3, ADGRV1, SPAG1, SLC25A12, NRXN1, OBSL1, ZNF208, SCAI, PRKAG1, FRY, CRMP1, GUCY1A2, ANKRD30B, LRRC4C, PCDH17, RIMBP2, THRB, PAIP2, OCIAD2, CA11, TBC1D4, KCNQ3, HLCS, NDUFA6, CC2D2A, MYG1, GFRA1, DKK3, SLC35F3, CFAP221, MPHOSPH6, ABAT, FGF9, CDO1, ACAT1, GAD1, CISD1, UNC80, CSMD3, ZMYND8, TMEM132B, KLC2, CHN1, RNGTT, PLXNA4, NDUFS8, TRIM69, LRRC7, NAP1L5, STX1B, PCNP, EMC7, PRPSAP1, B4GALNT1, DNAJC19, PTPN5, SYT4, CCDC92, B3GALNT1, PTPRN, AURKAIP1, KCNIP1, SIMC1, GABBR2, GRM7, DNER, MYL12B, RAP1GAP2, FAM135B, SCN2A, PUS7L, KHDRBS2, VWC2L, GPATCH8, FAM3C, TMEM178B, CMSS1, DGKE, SANBR, ZSCAN23, TRPM3, NR3C2, SYT16, COX4I1, NDUFB5, OPCML, PDE4DIP, PPA2, PKD1, ADCY1, ENO2, SYBU, MZT2A, SOD1, DCLK1, ODF2L, MAP2K4, PARP8, SCAMP5, CLIP1, ZEB1, CACNG3, ANKRD7, PDE5A, SLC4A10, RAPGEF4, FABP5, COX7A2L, DNAJC12, AFF3, NECAP1, SLC25A11, DZIP1, MPHOSPH8, DNAJB14, PPP2R5B, USP22, CD59, FBXL17, TRIM37, ACTG1, MLLT3, RUBCN, PGAM1, GNAL, HSD17B12, RAB2A, ATP1B1, PSMD12, TOX, ANKRD36C, NAV2, LDHA, CD200, LMBR1, CNTN5, SUMO3, AP2S1, THSD7A, MICU1, SLC12A5, CACNA1B, CLTC, MAN1A1, LRPAP1, NDUFAF7, DCTN2, QPCT, KIAA1217, PTPRT, GALNT18, XKR6, CDON, MDGA2, ZNF385B, SCGN, RELL2, C2CD5, JAKMIP2, FHOD3, CAMTA1, BMPER, ARHGAP24, GPR176, SARS1, TBC1D9, RAB27B, SRPK1, PDK2, CORO6, SCUBE2, NIPAL2, CHCHD6, CDC25B, PFKM, MMP16, KCNC1, VOPP1, TRHDE, GHITM, CAMK4, RAD9A, ACTR6, PJA2, USP14, KCNJ3, SPAG16, CCDC85B, UPP1, CEND1, SLIT3, CACYBP, PEBP1, ATP6V0A1, PIN1, MRPS7, NTRK3, PCBD1, GPLD1, PGAP4, PSAP, FSD1L, BBLN, KCNH5, EIF1B, SYT14, RAB6B, AK1, PPFIA2, YPEL5, GULP1, DAP3, FAM162A, BLOC1S2, RBFOX1, CPNE4, ATP6V1F, CCDC93, LYST, DCC, OAZ2, SMIM8, MEAF6, PARK7, WDPCP, GLIS3, SLC25A4, CNTN6, C8orf34, IFT56, ERP29, NTNG1, GNAS, POMP, NLGN1, PDE8B, SLC6A17, SLC25A3, RERG, GDPD1, ERLEC1, SLIT1, NAP1L1, LUZP2, DNAJC18, SUB1, REEP1, COXFA4, CDKN2D, PDZRN3, ARHGEF12, MRFAP1, SUPT3H, KLC1, RFK, ARHGAP26, CKMT1B, SLC8A2, FER, YWHAB, TPGS2, VDAC2, LMX1A, CATSPER2, SORCS3, RELN, CSRNP3, ISCU, DYNC1I1, ADAR, PRMT8, ST8SIA6, SHC3, STAC, SYT13, TAC1, BDH1, HARS1, NNAT, BICD1, TSC22D1, BRK1, ATP6V0D1, BRINP1, MRPL34, OR2L13, FARP1, ANKS1B, LRRFIP1, TSPYL4, TTC6, SLC26A11, OAT, SDK1, RNF150, SKP1, ICA1, POU6F2, FAXC, ULK3, CADPS2, ATP6V0B, CACNA2D2, NDUFS5, IQSEC3, NDST3, KLHDC9, TIMM17A, IGLON5, MPC2, SERP2, TTC28, SERGEF, CCT8, CALY, PPP1R13B, CCT3, SPHKAP, PTCHD4, ATAD1, KIAA0513, CHRM2, ANKRD26, PDGFD, HSP90AA1, BOLA3, MED4, KMT2A, TTBK2, IQSEC1, RTN4, SSTR2, CDK10, FAIM2, FBXW7, MRPS35, AP3S1, KCNQ2, GOLT1B, DSCAM, ABCA5, DAB1, RHEB, SLC44A5, MPG, RAC3, UBB, PRDX5, KCNQ5, ACTL6B, CALB2, NCOA2, CNTNAP2, ORMDL1, ST7, RNPS1, APMAP, ANKRD55, TTC1, BNIP3, RIC3, TTC17, MKKS, EPHA5, SDC2, SCN7A, EIF4E, TNRC6A, NCKAP1, SNTG1, NBEA, GRAMD1B, CAP2, NDRG3, HMGCLL1, RUNDC3B, GGH, MIPOL1, RGS6, ASAH1, PLCB1, TIAM2, CYP46A1, SLC35G2, PLEKHB2, MARCHF11, ZNF483, ZBTB18, ANK3, GABRG2, ANK1, LY6E, CADM3, SPOCK2, CEP126, RNF24, CCDC30, ABCA10, NQO2, IMMP2L, INPP4B, SAMD5, RGS7BP, DDX24, LDB2, DPY30, MGST2, CSMD1, SET, GIPC2, CAPRIN2, CCK, MAPK10, YWHAZ, TRPC4, NELL1, FZD3, LAMB1, CSRP2, RABAC1, USP33, SLC41A2, CNTN4, PLA2R1, VPS13A, PPP1R7, GRIP1, MEST, PRKG1, HTR4, ROCK2, PDHX, CA10, ARFGEF1, DYNC2I1, NREP, CCDC181, SHISA6, DYNLRB1, SERINC3, TMEM181, RIMS3, SYNGR1, TNIK, EPDR1, MAEA, NT5C3B, BCL11B, PTPRG, KCNIP4, DDX25, CDK14, RUNX1T1, SIAE, SPATA6L, GUK1, DSTYK, JAK2, GALNT13, FBXL2, TRIM9, JPH4, BEND6, MAP2, SNAP25, GALNT14, ADCY9, FBXO22, CACNB4, VSTM2A, LRRTM4, RBFOX2, TCF25, GRM5, IGF1, TBCK, ORC4, SNRPN, MAP1B, NTRK2, RALYL, CRELD1, VWA8, ARL4C, SOS1, SCN3A, NMD3, SCOC, NTS, ELAVL4, ENSA, FAM153A, EGFL7, ASNS, XPR1, LINGO2, SEZ6L2, THSD7B, SV2B, C1orf21, CCT7, RARS1, SEMA6D, SPTAN1, ARID4A, PPARGC1A, ENY2, ZFYVE9, DOCK3, GRIN1, C9orf78, SAMD3, CKB, TOP6BL, HS3ST4, KCNT2, SEC62, SEZ6L, SCN3B, KIAA0825, STRAP, OSBPL6, CRLF3, ASIC2, DPP10, HPCA, NOS1, TMEM108, PPP3CA, PRKAA2, ADAM22, CDH10, COX6C, TBC1D19, EFNA5, NRG4, NRXN3, PSMD8, JAK1, TIAM1, RNMT, CELF4, CADPS, JKAMP, DNAJA1, TH, COX5B, KLHL1, FOCAD, LRFN5, UQCR10, ABHD18, HSPA9, PI4KA, AEBP2, ANXA7, PHYHIP, MLF2, KALRN, PKIB, CSMD2, SCN8A, PAK1, FASTKD1, BTBD10, KCND2, ZNF804A, SCG5, CX3CL1, LDHB, ABLIM2, CACNA1C, SUMO1, TM2D3, WDR17, TRAPPC3, NEBL, UBE2B, CCNC, FUT9, MRPS6, SRP14, FRMD4A, CAPZA2, PPME1, SVOP, FSTL4, ENC1, GNG3, EBF2, DCTN3, DOK6, MGAT4C, PRPF19, CFL1, CYB561, TSHZ2, SYT1, PRICKLE1, EHBP1, GPR158, NARS1, SMYD3, PAM, NRG3, SIPA1L1, BBS7, DCLK2, IGFBP6, TMEM130, ADK, CYFIP2, HAGH, GET1, SNCB, HOMER1, GABRB1, MLLT11, THY1, ATP8A2, EPHA3, GRIA1, SST, EDF1, GPC5, NYAP2, DOCK7, TXN, PDE4D, CAMK1D, RRAGA, RPH3A, CDH13, SAP18, MYRIP, IDI1, TPT1, CCDC6, ERICH3, NISCH, HSPA12A, ATP6V1D, NAPB, GABARAPL2, CAPS2, ANKRD30BL, PGM2L1, ABCC5, VSTM2L, PDXDC1, RAPH1, LSM1, ERH, HACD3, CNR1, CPE, TUBA4A, GRM1, FMN2, ABTB3, MAGI1, PIAS1, CEP112, ASCC3, XKR4, EPB41L5, SYT2, ECHDC2, FSTL5, EPHA4, ADCY8, DAAM1, CAMK2G, C2orf80, CIT, NNT, ADGRB3, ACTR2, ABLIM1, GPALPP1, SCAMP1, SPEF2, PLGLB1, FRAS1, VPS35, RYR2, GRIK2, ERC1, HIVEP3, PLCB4, DNAH14, DUSP26, NSG1, ELOVL4, KIF26B, TANC2, ZFR2, KIFAP3, NUCB2, STAT4, C6orf136, FNDC3A, HTR1E, SYT3, UQCRB, ATP6V1G1, CLSTN3, SGPP2, GGT7, RBFOX3, OLFM3, PREPL, INPP5F, KHDC1, SORBS2, SNRPA1, EXTL2, UBE2V2, TMEM132A, AKAP12, NLRP1, CSTB, RNF11, TRIO, GALNT11, PRKCE

Column: 41467_2020_17876_MOESM7_ESM.xlsx-Data_4-Unnamed_14
Caption: network is built by extracting PPIs from PPI network between cell-type-specific genes (Supplementary Data **4 and Supplementary Note 4**)  Supplementary Data 4
Genes (1544): SHISA9, SV2C, PPP2R2C, SLC6A17, UQCRFS1, LIN7B, VAT1, CAMK4, TCP1, TH, SLC22A17, TTC6, NISCH, GRIA1, FABP7, RGS7, PKM, PDXK, APP, NDUFA5, TOX, MYO9A, NNAT, RAB28, PKIA, KRAS, NTRK2, GMDS, BICD1, PTPN5, MRPL4, SERGEF, ANAPC13, ANKRD55, UQCRH, LHFPL3, ABCA5, SLC2A13, FGF14, RSPO2, CFAP119, ITGB1BP1, GPATCH8, HSPA12A, CHSY3, MED31, ZC3H8, MAST1, SYNPR, PKNOX2, NCALD, CASKIN1, RBFOX3, DENND1B, SMYD3, AKAP12, C6orf136, NPTN, TXNDC9, SLC25A11, SLC38A6, NDRG4, CBLB, CDKN2D, KIAA0319, MZT2A, ELAVL2, OPCML, EXTL2, PJA2, KCNIP4, HIVEP2, SPRYD3, GRIK2, EPB41, MROH1, TERF2IP, SNCG, TENM4, CDH13, FRRS1L, CHCHD6, CANX, NEBL, GLOD4, TBC1D9, UBE2V2, FLRT2, SPOCK2, SYNJ1, TPST1, GSG1L, RARS1, SIDT1, SRP14, DNM1, DCTN2, ENO2, FLOT1, REV3L, DPY30, CAMK2B, CUX2, NDUFA12, PSD, KIF3C, NARS1, CIT, GPR162, CERS6, LMX1A, THSD7A, FSD1, DOK6, FASTKD1, TOP6BL, LDHA, ERLEC1, SLC39A10, HS3ST4, GNAS, KIF3A, IGFBP6, GARNL3, CHCHD3, ARPC1A, RHEB, PRPF19, RUFY3, ADD2, FARSA, TRAPPC6B, LY6H, ISCA1, LDB2, SUB1, ATP8A2, CCT2, MYL12B, UGP2, FSTL5, ADGRL3, CACNG2, PTPRN2, HSP90AA1, MMP16, DUSP26, THRB, NDUFS1, CD200, JAKMIP2, SUCLA2, TRMT10C, FAM162A, CSMD2, KCNAB2, AFF3, ASTN2, PAIP2, GGH, DNAJA1, FKBP3, RTN3, ATP6V1D, UBE2N, SGSM1, COG6, NUP93, TBC1D19, DYNLL2, GAS6, CCDC184, PCNP, SYT14, TMEM14A, ACAT2, DGCR2, ST8SIA5, NEIL2, ATP1B1, TMEM9, CCT8, DLK1, MARCHF11, IDH3B, GYG1, ESRRG, GPRIN3, CHRM2, SLIT2, PNMA2, NPNT, ASAH1, RPL35A, RAP1GAP, LRP1B, SSB, CTXN3, COL25A1, ADCY9, GAP43, CA10, BMPER, ASTN1, EIF4E, LYRM1, CDH7, MGST2, STMN3, MIPOL1, PIAS1, CEND1, C8orf34, SMARCA2, PTPRO, ATCAY, NDUFS5, SNCB, ST8SIA3, IQSEC1, CALN1, PALS2, C2orf80, ENO1, CISD2, BAIAP3, SLC17A6, SCN2A, ADGRV1, XPR1, FNBP1L, GAD1, YWHAZ, VWA8, ZC2HC1A, MRPS16, CACNA1D, SYT7, NDUFS8, SLC25A4, MOAP1, FIBP, GDAP1, SYNE1, GRINA, DSCAM, HS6ST3, MPHOSPH8, LAMC1, GALNT11, SLC18A2, ARHGAP20, EBF3, NCS1, BDH1, PLCB1, SNTG1, WBP2, RAP1GAP2, GABRB1, GPR155, PIN1, DZIP1, CLVS2, INTS8, NEFM, SCAMP1, NRG3, TMX4, CEP15, ST6GALNAC5, HECW1, BNC2, TMEM230, KCNQ3, ARPC5L, ATP2B1, CNTN4, GNAL, TDG, TRPM3, NAA38, ATP6V1E1, OPTN, DAP3, RNLS, FOCAD, SCRN1, TOM1L1, CHRNA4, TCF25, TBC1D4, ICA1L, CDK14, NELL2, ABLIM2, DNAJB6, ATP6V1C1, UNC79, FNDC3A, STAC, LRRC4C, IFT56, CAP2, ANK3, RBFOX1, SLF1, CKB, SRPK1, SNAP25, PPM1K, CD59, ADAM23, COPS4, TUBB2B, SCMH1, UQCRQ, NCEH1, GPR176, KLHDC9, BCL11A, KPNA2, CRIM1, GRP, GRIA4, MICU1, GLO1, RAD23A, MGAT4C, CX3CL1, NDUFS3, UBE2T, CACNB4, NEFH, CDC42, GPR158, RERG, TXNRD1, LRRC7, PDE8B, FBXO44, RAC3, CDON, CMAS, TUB, PDZRN4, ARL4C, LRRN3, CALB2, ABCA9, RYR3, CORO6, NHP2, RSL24D1, ROCK2, UNC5D, SETBP1, ARL15, RAPGEFL1, KGD4, DYNLL1, LAMTOR1, NAPA, PTPN20, TTC3, LINGO2, CDS1, MTUS2, UBB, LSM1, CTIF, ALDH2, BLCAP, MARCHF4, PRDX5, GRM7, MAP2K1, TSHZ2, MRPS6, TTBK2, SOS1, TSPAN13, SARS1, PIP5K1B, PAM, PDXDC1, YTHDC2, FAT3, PRELID1, FAM135B, DAAM1, SYBU, TIMM13, AP3S1, KIFAP3, KIF1A, MGST3, BBS7, UXS1, PRDX6, ZMYND8, SDC2, KCNQ5, CA11, CDH2, TIMP3, GRIN3A, GRK4, GOLGA8A, CCDC85B, MPHOSPH6, COPG2, COX5A, RUSC1, PGAM1, RAN, PHYHIP, CFAP96, ABTB3, CNTLN, NDUFA8, GABBR2, CDH10, MBD5, FAM153A, TMEM181, NRIP3, DNER, SLC24A3, SLC25A3, SANBR, MYRIP, PTCHD4, MCC, HDDC2, CCDC6, CYP46A1, RPH3A, NYAP2, ATP6V0D1, DZIP3, GABRB3, PNOC, GNG3, VIP, RGS6, SGCD, GPR149, RNF175, SCOC, LAPTM4A, ATP1A3, EPHA6, ABI2, PXDNL, STXBP5L, ANXA7, EBF2, ARHGDIG, PDZRN3, NDUFA6, PSMD7, CDH12, NRXN3, GOLT1B, LUZP2, MCTP1, MAGI3, G3BP2, BTBD10, KCNT2, RIMS3, FAM110B, EPHA7, TSC22D1, MAP1B, LGI1, HTR2A, PSMC1, TUBA4A, APMAP, SLC41A2, TSPYL1, FRY, CNST, DSE, KIF21A, ELMOD1, SYT16, MYH10, APBA1, OAT, EFCAB7, SERINC3, NDRG3, SOX15, CNTN3, ADCY8, KLHDC3, MRPS35, TBCK, MBOAT7, GALNTL6, SUMO3, VEZT, MX1, CACNA1C, POLR2E, ARID4A, WNK2, TENM3, CLIP3, CADM3, ADK, TRERF1, MYO16, GULP1, CCNI, SPIDR, SCN9A, NEDD4L, MLF2, ARHGEF12, TASP1, FBXL2, ANKFN1, RPL14, RALGPS2, COX6C, CCDC85A, NELL1, KCNH7, MLLT11, VSTM2A, HTR1E, RASAL2, RFK, ATP6V1F, ZEB1, ACTR10, DDX25, ACHE, TOX2, UQCRC1, INPP4B, SUPT3H, ZNF804B, SDHA, FUT9, DCLK2, MED29, COX7A2, CAPRIN2, CDH8, PRKCB, JAKMIP1, COA3, C2CD5, CNTNAP3B, GRID2, NDST3, NOL4, ARHGEF28, HOOK2, ATXN10, ELOVL4, PDLIM7, HLCS, HINT1, MDH2, PSAP, GLS, SCPEP1, PSMD8, PSMA4, STMN2, CALB1, CDH18, RYR2, MRPL15, CLSTN2, PACS1, AK1, SDK1, RNPS1, ZNF483, CNTN5, OCIAD1, LRRC49, THY1, PCDH7, SLIT3, SCN3B, NMD3, NRG1, MLLT3, MRPS9, RELL2, RALYL, SLC35G2, CSMD1, FHOD3, SIAE, NRSN1, HACD3, PRCP, CAMLG, DSTN, NTRK3, CHRNB3, SLC8A1, ATL1, DNAJB14, KLC1, PCYOX1, TTC1, MRPL47, STX1B, ST8SIA1, ARMC2, KCNJ3, KIF5A, ENSA, DDX24, CACNA2D3, TMEM178B, NELFA, PRKAR2B, RPL15, INPP5F, SMIM8, CLVS1, FGF9, CCNDBP1, MACROD2, RBMS3, ADAMTS19, NQO2, MDH1, SLC4A10, RIT2, VPS29, MAP1LC3A, ARPP21, RIMS1, ITM2B, NREP, PDHX, VDAC1, PPP1R2, ACAT1, BRINP3, SVOP, BCAT1, CELF2, CFAP36, ERICH3, MAGEF1, TMEM132B, OCIAD2, AURKAIP1, DOK5, CCT7, PRKAG1, SNRPD2, CNTN1, NEIL1, ENPP5, CYB5R1, ARHGAP44, PTDSS1, GPC6, SGCZ, RNMT, KLHL7, PRKAR1B, AP3M2, KCNB2, YWHAB, CYFIP2, SHANK2, CACNA1E, GSTA4, CKMT1B, PRKG1, NDUFAF7, NEGR1, KSR2, IDH3A, PRKAR1A, CALY, DGKB, FABP5, GABRG3, SCAMP5, CCT6A, CPLX2, CDIP1, SLC6A3, SMAP1, AHI1, HSPA5, SLC12A5, EDF1, MARK1, FMN2, UPP1, ATAD1, B3GAT2, EMB, MAN1A1, LCORL, TTC28, CYCS, SLC25A12, MKKS, CPLX1, EFR3A, MAP3K13, ULK3, STXBP5, GABRA4, GRIN1, IP6K2, SLC26A11, CNGB1, PLEKHB2, UNC80, LUZP1, PPP1R7, PTPRG, NAV2, SAMD3, CDC25B, MRPL32, AMPH, UQCR10, SCAI, AGBL4, STRBP, EPB41L3, ATP6V1A, NPM2, CELF4, TLL1, LAMTOR5, CATSPER2, PLA2R1, ZNF804A, MED10, HCN1, VCP, INA, FAXC, NRCAM, CFL1, ARPP19, SCN7A, B4GAT1, ZFYVE9, TRHDE, KIAA0825, HMGCLL1, EPDR1, EIF4A2, DCC, ATRNL1, NMNAT2, ACTR2, CCK, FZD3, SEZ6L, TMEM179, USP22, USP5, DCLK1, DGKE, TAC1, EPHA5, CLSTN3, GRIP1, GRAMD1B, SYT1, PKD1, BAD, ANKRD36, CYC1, RSPH3, DGKH, GDAP1L1, PHTF1, CHCHD2, GABBR1, CACNA2D2, LONRF2, ROBO2, NME5, ZNF385B, LPCAT4, CSDC2, KCNMA1, SYNGR1, UBE2B, TIMM17A, NDUFAB1, SULT4A1, COPS6, MAP1A, GAPDH, STAU2, CHD6, VDAC3, FBXL17, TMED8, ADAM22, PLXNA4, CRELD1, ADGRL2, SCN3A, FDPS, DHDDS, TMEM108, GPX4, RUBCN, CAPS2, KIF26B, NDST4, ENY2, HOOK1, STXBP1, SRGAP3, SLC35F3, COX7A2L, CSRNP3, SEC62, PCMTD1, COPS8, CADPS, FAM184A, NTNG1, NRN1, RAB27B, ATP2A2, REEP1, GUK1, BCO2, DPY19L2, CCT5, NEK10, GRIN2A, OSBPL8, PBX1, NAALAD2, BMPR2, ZMAT3, SYN3, NUDT3, CPEB3, SNU13, R3HDM1, PFKM, RNF150, TTC39C, PGAP1, CCDC136, PRR16, KIF9, RGS17, YWHAH, TENM2, RUNDC3B, TRANK1, KIAA1217, TXN, PRICKLE1, PTPRM, LRRC3B, ATP13A2, UCHL1, MIA3, TKT, PLEKHA5, PACSIN1, TUBA1B, CCDC92, LSAMP, ARHGAP24, FMN1, SLC44A5, TIPRL, SNCA, SDHC, FRMD4A, NKAIN3, MAPK10, LRRTM4, PDE3B, BEND6, CISD1, MRPS26, COX11, ATP6V0A1, MRPS25, HMGCR, EPHB1, GUCY1A2, MAP1LC3B, GOLGA8B, SYNGR3, ERBB4, ASIC2, TSPAN3, DAPK1, COX7C, NDUFAF4, CELF5, NR4A2, SNRPN, TARBP1, ACTR6, HERC1, OBSL1, FOXP2, SKP1, ORC4, AP1S1, IDI1, PSMD4, JPH4, PRMT8, FARP1, P2RY14, RET, CTNNA2, ZNF248, FAIM2, IFT22, PPM1L, BTBD9, CADPS2, CALM3, FBXO22, DYNC1H1, KLF12, SPAG16, SYT17, MYCBP2, PSMA7, VAV3, SLC38A1, DNAJB9, HSP90AB1, SET, RTN4, NDFIP1, PDE4DIP, HSD17B12, TUBB2A, UNC13C, PLD3, LYNX1, OSBPL10, SYT4, KIAA1549L, RUNDC3A, ORMDL1, AP2S1, CAMK2D, EPHA3, UBE3D, COL11A1, FABP3, COX4I1, STAT4, BASP1, CRBN, LRTM1, CFAP69, ZMAT4, IMMP2L, PDHB, MYG1, OLFM1, SOD1, KAZN, GET1, KLHL29, BOLA3, LRPAP1, SPATA6L, PDE10A, XKR4, KHDRBS2, MAMDC2, TUSC3, ANKRD29, MAPT, GABARAPL2, HCFC1R1, ARLN, CKMT1A, CACNA1B, POLR2K, ELAVL4, ANO5, CMSS1, POMP, SYT3, DPP6, ACTG1, GABRA2, COX6B1, FAM3C, PACRG, PIK3CA, SERINC1, ANKRD30B, CRACD, CNNM1, NDUFB10, MPPED2, FSTL4, SIPA1L1, SRRM3, TNRC6B, WDR17, RAD9A, VPS13A, NRXN1, KIAA0513, EHBP1, RIC3, PTPRT, EPB41L4B, KDM5B, SCN1A, COPS7A, ZNF821, PRDX3, PTPRN, NLGN1, CCDC181, GPC5, SCN8A, MRFAP1, ALS2, RAB18, ST7, ZNG1E, RAB3C, CHRM3, HSPA9, DGKI, THSD7B, KIAA1958, KLHL1, PITHD1, OSBPL6, CD163L1, PLCL2, RCAN2, PRNP, PARK7, NDUFB5, HARS1, NT5C3B, ITM2C, CDH6, NXPH1, TUBG2, CSMD3, JAK2, PCDH17, PSMD12, FYRD1, RNF11, SIMC1, DLGAP1, POP7, PSMB5, SNX10, MSH2, CAMK2G, EMC4, DAB1, GRIN2B, MEST, NECAP1, NDUFV2, ISCU, EGFL7, EIF1B, APLP2, ANGPTL1, GLRA3, ARHGEF11, NCDN, EMC7, BNIP3, PCMT1, PPFIA2, GFRA1, LRFN5, ASPH, FRAS1, UBASH3B, GPHN, ARL3, CTNND2, VWC2, RAB2A, YWHAE, NSG1, EVL, MAP6, TMA7, SCN2B, RIMS2, GNG2, SHC3, TSG101, SUSD4, ATP6V1B2, DAPL1, KCNH5, CHGB, RAPH1, CCNC, PARP8, TRIO, ITPR1, TMEM196, NTN1, UNC13A, LMO3, LYST, RRAGA, KMT2A, TMEM232, PSMD6, TMTC1, PRICKLE2, GRM8, FBN2, EML6, PDZD7, SPTBN4, FGF12, LDHB, CCSER1, OXR1, GRM1, C9orf78, GPLD1, RELN, GOT2, SAMD5, AEBP2, CDH4, PTPRR, DLD, DIRAS3, SPCS1, MNAT1, RORA, PPIP5K2, RABAC1, USP14, KCND3, ECHDC2, ADISSP, B3GALNT1, ANK1, GABRG2, GAD2, CPE, ALDOA, PTGR1, TPGS2, SERP2, PKIB, GHITM, SCG2, CHPT1, GBE1, RAB6B, DKK3, PRKAA2, MAP2K5, CLIP1, FER, KCNQ2, TXNL1, ANKRD7, ARL6IP5, FSD1L, RPL8, MORF4L1, ACOT7, SNAP91, RTN1, CAMTA1, FRMD3, ARHGAP26, ADCY2, TRAPPC3, TPI1, TMEM130, DENND5B, TUBB4B, ESYT2, DYNLRB1, SYT5, ZNF385D, NNT, CADM2, ADARB2, ATP2B2, REEP5, KCNJ6, CNTN6, ATP6V1H, CACNA1G, ALDH1A1, EEF1B2, LIN7A, OLA1, CCDC24, DMTN, SYT13, ASNS, B4GALNT1, UBLCP1, ST8SIA6, FBXL15, RIMBP2, TRPC6, PLCB4, SV2A, PCBD1, ITSN1, MED12L, ABCA10, VAT1L, PDE4D, ABCC5, AKR1B1, CALM1, SPHKAP, PINK1, DPCD, TRDMT1, SLITRK5, B4GALT6, GRIK1, FKBP8, C1orf21, MRPL34, NAPB, SV2B, SLC27A6, HK1, NAA20, PPP3CA, CNTNAP2, KCNIP1, CRMP1, PCP4, DLGAP2, PPP4R4, SEPTIN11, PAK1, DRC2, LY6E, CDO1, ERP29, GGT7, NBEA, C19orf53, KLHDC10, GRIA2, CYSTM1, RPL29, TUFM, SYNPO2, UQCC1, GABRA1, RHBDD2, AASDHPPT, GLRB, DNAH14, TAGLN3, B3GAT3, NRG2, LDLRAD4, ABLIM1, KCND2, HSPA8, PPME1, PCSK2, ME1, UBE3A, RUNX1T1, BRK1, MEAF6, VPS35, MAP9, PPHLN1, PLCXD3, PDK2, SH3GL2, EFNA5, PCDH15, DPP10, CLSTN1, ZNF91, TAX1BP1, SAT2, MRPL55, KCNN3, PPIA, EBF1, STRAP, IQSEC3, SNX3, ANO10, BRINP1, GPX3, COXFA4, DDA1, GRM5, ATP1B3, SPTAN1, GNB5, TOMM20, PODXL2, CLTC, RBMS1, CAMK1D, CACNA1A, LRRFIP1, MRPS7, ZFPM2, NAP1L1, CEP112, NOP56, CC2D1A, HSPA4L, NSFL1C, HMGCS1, ARHGAP32, CTSA, YPEL5, PCLO, KLC2, CNTNAP5, ZCCHC17, VWA5A, PSMC4, PREPL, DDAH1, ANXA6, HDAC9, FARSB, SH3BGRL3, JKAMP, STX12, MAP3K9, PID1, SCG3, ME3, SEMA6D, UQCRB, TIAM2, SLC35F1, ADARB1, SGPP2, TOMM22, KIAA1549, CACNB2, ERC1, PPA1, TUBB, SHISA6, MDGA2, SEZ6L2, ENTREP2, LRFN2, OAZ2, CACYBP, SORCS3, RABGAP1L, PSMC6, RAPGEF4, NSF, DMXL2, TRAF3, SCAPER, MYT1L, QPCT, DTNBP1, PHF14, SCG5, H2AZ1, UQCRC2, OLFM3, TRIM37, LARP1B, ABAT, CHN1, MAP2K4, CEP126, OGDHL, GPM6A, TTC5, SEC23A, ZNF208, FKBP4, TMEM132D, VSNL1, ATP6V0B, ANKRD26, DCTN3, PEBP1, BBLN, ZFR2, ANKRD6, POU6F2, MAP2, ACLY, NR3C2, ROBO1, PEG10, SRP9, GABRB2, UTRN, DOCK7, ATP6V0E2, PLPPR4, RBFOX2, LHFPL4, OR2L13, KCNC1, SAP18, HTR4, SLC2A6, CDK5, CSTB, PDE4A, THOC7, ANK2, FBXW7, CLEC2L, TM2D3, RAB3A, NAP1L5, CCDC93, CDH9, CCT3, ODF2L, PGM2L1, TMSB10, NALF1, SDCBP, SRRM4, ATP1A1, TXN2, CACNG3, ZFHX3, KCNC2, PPM1E, PLCH1, TBCA, SLC35F4, FBXO2, ARF1, SERPINI1, CCDC3, NCKAP1, FLYWCH2, CNRIP1, TRIM9, TAF7, HOMER1, ADCY1, GOT1, TNRC6A, TSPYL4, NOVA1, ANKRD30BL, SST, ADGRB3, MAPRE3, KALRN, ARL6, SARAF, INPP4A, TMEM67, COX5B, SLIT1, YWHAG, ULK4, DNAJC12, REDIC1, TMOD2, ICA1, ATP6V1G1, DYNC1I1, IMMT, MAEA, ERC2, VDAC2, GABARAPL1, NDUFB4, CPNE4, SORBS2, SCRN2, ENTPD3, ACO2, VWC2L, ZDBF2, MRPS11, MPC2, NDUFV1, EID1, FBXO16, CCPG1, SLC8A3, XKR6, COL21A1, KCTD16, NKIRAS1, CRLF3, SORCS1, NTS, ZC3H15, TPT1, NLRP1, FXYD7, PPP2R1A, CHL1, PPP1R13B, RAB1A, BLOC1S2
